Paper: PMC4636148
Gene lists read by software from the paper's tables and supplementary files (Rummagene). Names were converted to human gene symbols, whatever the organism studied; row order is not kept.

Column: pone.0142379.s007.docx-0-Gene
Caption: SNP frequencies observed by MLPA analysis in a cohort of normal donors.(DOCX)  Click here for additional data file
Genes (5): FCGR2A FCGR2B FCGR2C FCGR3A FCGR3B
